Paper: PMC4608834
Gene lists read by software from the paper's tables and supplementary files (Rummagene). Names were converted to human gene symbols, whatever the organism studied; row order is not kept.

Column: pone.0138893.s003.docx-0-Unnamed_0
Caption: and Multi Scribe™ reverse transcriptase (ABI). Amplification was performed using the primers listed in **S1 File**  Primer lists and PCR conditions.(DOCX)  Click here for additional data file
Genes (5): GAPDH, NANOG, POU5F1, SNRPN, SOX2
